Paper: PMC5434978
Gene lists read by software from the paper's tables and supplementary files (Rummagene). Names were converted to human gene symbols, whatever the organism studied; row order is not kept.

Column: v1.xml-Table_3-Gene
Genes (5): CFTR CASR PRSS1 SPINK1 CTRC
